Gene lists read by software from the paper's tables and supplementary files (Rummagene). Names were converted to human gene symbols, whatever the organism studied; row order is not kept.

Genes (5): H1-2, H1-3, H2BC21, H1-5, H1-1
Column: CPLU-91-e70237-s001.pdf-3-Atom

Genes (10): POLR3G, POLR3F, MIEN1, CKLF, SUPT20H, PLAC8, NUCLEOLIN, CD82, POLR3H, TBL1XR1
Column: CPLU-91-e70237-s001.pdf-10-Atom_1

Genes (9): CKLF, TBL1XR1, POLR3G, NUCLEOLIN, POLR3H, PLAC8, CD82, MIEN1, SUPT20H
Column: CPLU-91-e70237-s001.pdf-11-A

Paper: PMC13549473
